Paper: PMC12280015
Gene lists read by software from the paper's tables and supplementary files (Rummagene). Names were converted to human gene symbols, whatever the organism studied; row order is not kept.

Column: 42003_2025_8514_MOESM4_ESM.xlsx-nonSpike_peptides-Genes
Genes (25): TMCC2 KRT1 NACA DCD TTR PAN3 RECQL TGM3 TSPAN14 PLIN1 NOC4L POPDC1 RBP7 PRELP NPM1 ASXL1 ADAT3 EGFR CLNS1A MYL5 SUCLG1 MRPL13 LRP10 SUV39H1 RAB41
